Gene lists read by software from the paper's tables and supplementary files (Rummagene). Names were converted to human gene symbols, whatever the organism studied; row order is not kept.

Genes (9): CEBPA, CSF1, CSF1R, CSF3R, IL6R, IRF8, STAT1, STAT3, TNFRSF1A
Column: pcbi.1008854.s002.docx-4-Component
Caption: at t = 0h. Red curves: experimental data, black curves: mathematical model. Experimental data (**S1**)  Table A. Variables of the mathematical model; Table B. Kinetic equations of the mathematical model; Table C. Parameters of the mathematical model; Table D. Initial conditions of the model; Table E. Half-life durations of the network components.(DOCX)  Click here for additional data file

Paper: PMC8057615
